Paper: PMC12181353
Gene lists read by software from the paper's tables and supplementary files (Rummagene). Names were converted to human gene symbols, whatever the organism studied; row order is not kept.

Column: 41598_2025_Article_6030.nxml-Table_1-Gene_name
Genes (41): YBX1, SNRPF, YBX3, COX5A, EWSR1, SNRPD2, RPS25, BTF3, NDUFA12, GET3, CD68, VDAC1, UBAP2L, ATP5MG, VAPA, CTSB, CRNKL1, CAVIN1, S100A10, HDGF, NDUFA9, BTF3L4, CAV1, CAVIN3, G3BP1, COX4I1, RPS19, NDUFB9, RSL1D1, SDCBP, COX6C, AKAP12, RPL24, ATP5ME, S100A11, NDUFA5, VDAC3, VDAC2, FLOT1, RPL36, NDUFB3

Column: 41598_2025_Article_6030.nxml-Table_2-Gene_name
Genes (30): RSL1D1, ACACA, TSFM, SNRNP70, VDAC1, COX7A2, CAVIN3, ATP5MG, POLR2B, KHSRP, SUCLA2, ATP5ME, FLOT2, TRA2B, CAVIN1, ACSL1, VDAC2, S100A10, DYNLT1, RPL30, RPS25, BLVRB, NDUFB8, ACSL3, RPL38, CAV1, HNRNPC, BTF3, PRPF8, RPS19

Column: 41598_2025_6030_MOESM2_ESM.xlsx-sASCs_human_db-Unnamed_2
Genes (101): AKAP12, BTF3, CD68, DDT, CRNKL1, AHNAK, FKBP10, SNRPF, BCLAF1, VDAC1, PHPT1, MANF, HSPE1, PDAP1, ATP5MG, GET3, RPL24, MTCH2, CHMP4B, TRAPPC3, UBAP2L, P3H3, PPIC, TXNDC12, RPS19, YAP1, GMPS, SMARCA2, COL5A2, KIF3B, LASP1, CALD1, NUMA1, CTSB, TMSB4X, VDAC3, TNPO2, VAPA, PEPD, CAST, PDLIM1, COL6A2, SNRPD2, BASP1, MYO1D, CAV1, SNX6, VDAC2, UBE2M, SEC61B, USP7, MAP4, MAP1A, PFDN2, NDUFB3, COX4I1, ACADS, RPL36, SSBP1, CSRP1, NDUFA5, COX6C, VAC14, GRB2, YBX3, NDUFA12, RPS25, FLOT1, RCN3, RSL1D1, XPOT, HSPB1, PEBP1, G3BP1, ATP6V1G1, COX5A, EHD4, ATP5ME, PTGFRN, RANBP1, SDCBP, S100A11, LPP, BTF3L4, PTK7, EWSR1, HACD3, ANKFY1, IMPA1, AGFG1, CDH11, YBX1, ERLIN2, GSTO1, NDUFB9, FKBP3, ANO6, CNOT12, NDUFA9, MARCKS, SARNP

Column: 41598_2025_6030_MOESM2_ESM.xlsx-vASC_human_db-Gene_name
Genes (80): FARP1, ACACA, AHNAK, LNPEP, IVD, TSFM, SLC16A3, CPT2, ACTR10, FDPS, RSL1D1, AP3S1, RPS19, ALAD, POLR2B, ICE2, STIP1, BTF3, GPNMB, MYO1D, PDXDC1, PFDN2, LAMP2, ATP5ME, AKR7L, PSAP, GTF2I, PRPF8, ACOT7, SNRNP70, TRA2B, LPP, SUCLA2, FLOT2, POGLUT1, HSD17B12, SPTAN1, RBP1, NUMA1, ACSL1, SARNP, PPM1F, LASP1, SEC62, RPS25, FKBP1A, ZYX, RPL30, ERLIN2, CLTA, DYNLT1, VDAC1, NT5E, PTRH2, CAV1, IL3RA, CADM3, TXNDC12, SDCBP, HNRNPUL2, ACSL3, PRRC1, ATP5MG, CYB5R1, COX7A2, RPL38, TSPAN3, TM9SF4, HEXA, HNRNPC, EIF4E, VAPA, NDUFB8, RRM1, DNAJC10, FKBP3, VDAC2, BLVRB, KHSRP, CSRP1
